Paper: PMC13491124
Source: Rummagene, which extracts columns of genes from supplementary tables. Genes are given as human symbols even where the study used another organism, and not in the table's order.

Column: CAS-9999-0-s001.xlsx-Supplementary_Table_3-Supplementary_Table_3_PCR_primers_used_in_this_study
Genes (24): GAPDH MYLK IL6 POU5F1 INHBA FAP CCN2 SERPINE1 CTHRC1 ALDH1A1 PDGFA COL1A1 SULF1 FN1 TGFB1 NANOG MYL9 BMI1 COMP POSTN CD44 MCAM ACTA2 THBS2
